Paper: PMC7870801
Gene lists read by software from the paper's tables and supplementary files (Rummagene). Names were converted to human gene symbols, whatever the organism studied; row order is not kept.

Column: fcell-08-616332.nxml--Primer_name
Caption: The EEF1A1, BPY2, ABCA12, ECE1, TAF1L, C20orf203, NIPSNAP1, and RAD9A mRNA levels (see **Table 1**)  Primer sequences for q-PCRβ-actinRAD9ANIPSNAP1EEF1A1BPY2C20orf203ECE1TAF1LABCA12
Genes (8): NIPSNAP1, TAF1L, C20orf203, BPY2, EEF1A1, ABCA12, ECE1, RAD9A
